Paper: PMC9345823
Gene lists read by software from the paper's tables and supplementary files (Rummagene). Names were converted to human gene symbols, whatever the organism studied; row order is not kept.

Column: 125_2022_Article_5735.nxml--Gene
Caption: tested jointly for association using two similar programs, MAGMA and PASCAL. In addition to COL**2**  Significant gene-level DKD association results from MAGMA and PASCALPTPRNRESP18MFFEIF4EINIPSNX30GPR158DCLK1LSM14ACOL20A1
Genes (10): GPR158, DCLK1, MFF, COL20A1, PTPRN, LSM14A, SNX30, INIP, RESP18, EIF4E
